Paper: PMC6779874
Gene lists read by software from the paper's tables and supplementary files (Rummagene). Names were converted to human gene symbols, whatever the organism studied; row order is not kept.

Column: 41419_2019_1986_MOESM1_ESM.docx-1-Gene_names
Caption: showed that the PAI-1 expression gradually increased with the increase of glioma grades (Fig. **S1**)  Supplementary data
Genes (8): HMBS SRRM2 TRAP1 GNB1L SRP68 MEPCE NUP54 HMGN3
